Paper: PMC11920390
Source: Rummagene, which extracts columns of genes from supplementary tables. Genes are given as human symbols even where the study used another organism, and not in the table's order.

Column: 41598_2025_93060_MOESM1_ESM.docx-1-Variable
Genes (6): CD8A, KRT7, CEACAM8, CD4, CD163, CD68
